Paper: PMC9578707 (part 2 of 11)
Gene lists read by software from the paper's tables and supplementary files (Rummagene). Names were converted to human gene symbols, whatever the organism studied; row order is not kept.

Column: elife-81398-fig2-data4.xlsx-S0061-A1-Symbol
Genes (1331): A3GALT2, AADACL4, ABHD13, ABHD14A, ABHD2, ACP3, ACVR1, ACVR1B, ACVR1C, ACVR2A, ACVRL1, ADCK2, ADCK5, ADIG, AGER, AJAP1, ALCAM, ALK, AMIGO1, AMIGO2, AMIGO3, AMN, ANTKMT, ANTXR1, ANTXR2, AP5S1, APCDD1, APCDD1L, APLP1, APLP2, APMAP, APOL4, APP, AREG, AREL1, ARHGAP42, ARL10, ARMC10, ARMCX2, ARMCX3, ARMCX6, ARSD, ASGR2, ATPSCKMT, AVL9, AXL, BAMBI, BCAM, BDNF, BET1, BET1L, BLTP1, BMPR1A, BMPR1B, BOC, BRICD5, BST2, BTC, BTLA, BTN3A1, BTN3A2, BTN3A3, BTNL2, BTNL8, BTNL9, C2CD2L, CABP7, CACHD1, CADM1, CADM2, CADM3, CADM4, CALN1, CALY, CCDC107, CCDC136, CCDC144A, CCDC167, CCDC47, CCL5, CCL7, CD109, CD163L1, CD164, CD164L2, CD180, CD1A, CD1B, CD1D, CD1E, CD200R1, CD207, CD209, CD22, CD226, CD244, CD247, CD248, CD27, CD274, CD276, CD28, CD300A, CD300E, CD300LB, CD300LD, CD300LF, CD300LG, CD302, CD320, CD33, CD3D, CD3E, CD3G, CD40, CD40LG, CD44, CD46, CD48, CD55, CD58, CD59, CD6, CD68, CD69, CD7, CD70, CD72, CD74, CD79A, CD79B, CD80, CD83, CD84, CD86, CD8A, CD8B, CD93, CD96, CD99, CD99L2, CDCP1, CDH1, CDH10, CDH12, CDH15, CDH16, CDH17, CDH19, CDH2, CDH20, CDH23, CDH24, CDH26, CDH3, CDH4, CDH7, CDH8, CDHR1, CDHR2, CDHR3, CDHR4, CDHR5, CDON, CDRT15L2, CEACAM1, CEACAM20, CEACAM21, CEACAM3, CEACAM4, CEACAM6, CEACAM7, CEMIP2, CEND1, CFAP57, CHIC1, CHIC2, CHL1, CHST9, CIP2A, CISD2, CKAP4, CLEC10A, CLEC12A, CLEC12B, CLEC14A, CLEC17A, CLEC1B, CLEC2A, CLEC2L, CLEC4A, CLEC4C, CLEC4E, CLEC4F, CLEC4G, CLEC4M, CLEC9A, CLMN, CLMP, CLSTN1, CLSTN2, CLSTN3, CNMD, CNPPD1, CNST, CNTFR, CNTN6, CNTNAP2, CNTNAP3, CNTNAP3B, CNTNAP4, CNTNAP5, COL13A1, COL17A1, COL25A1, COLEC12, CR1, CR2, CRB2, CRB3, CRELD1, CRIM1, CRLF2, CRYAB, CSF1, CSF1R, CSF2RA, CSF2RB, CSMD1, CSMD2, CSMD3, CSPG5, CTLA4, CTXN1, CTXN2, CTXN3, CUZD1, CX3CL1, CXCL16, CYYR1, DAG1, DCAF17, DCAKD, DCBLD1, DCBLD2, DCC, DCHS1, DCHS2, DCP1B, DDR2, DENND1A, DENND1B, DENND3, DEUP1, DEXI, DGCR2, DLK1, DLK2, DLL1, DLL3, DLL4, DMRT2, DMXL2, DNAAF10, DNAJB14, DNAJC1, DNAJC10, DNAJC11, DNAJC15, DNAJC16, DNAJC18, DNAJC30, DNAJC4, DNAJC5, DNAJC5B, DNAJC5G, DNER, DOK7, DONSON, DOP1A, DPH7, DSC1, DSC2, DSCAM, DSCAML1, DSG1, DSG2, DSG3, DSG4, DYRK2, DZIP3, EDA, EDA2R, EDAR, EEF1E1, EFNA3, EFNA4, EFNA5, EFNB1, EFNB2, EFNB3, EGF, EIF3L, ELAPOR1, ELAPOR2, ELFN1, ELFN2, ELMOD1, ELP6, EMD, ENG, ENTREP1, EPB41L3, EPCAM, EPGN, EPHA10, EPHA2, EPHA7, EPHB1, EPHB3, EPHB4, EPOR, EQTN, EREG, ERLN, ERMAP, ERVMER34-1, ERVV-1, ESAM, ESYT2, ESYT3, EVA1A, EVA1C, EVC, EVC2, EVI2A, EXD2, F11R, F3, FAM162A, FAM162B, FAM163A, FAM163B, FAM171A1, FAM171A2, FAM174B, FAM187A, FAM187B, FAM209A, FAM209B, FAM234A, FAM3A, FAM3B, FAM3D, FASLG, FAT1, FAT2, FAT3, FATE1, FCAMR, FCAR, FCER1A, FCER2, FCGR1A, FCGR2A, FCGR3B, FCGRT, FCMR, FCN1, FCRL1, FCRL4, FCRL5, FCRL6, FCRLA, FER1L6, FGFR1, FGFR2, FGFR3, FGFR4, FGFRL1, FIG4, FLRT1, FLRT2, FLRT3, FLT1, FLT3, FLT3LG, FLT4, FNDC3A, FNDC3B, FNDC4, FNDC5, FNDC9, FOCAD, FOLR1, FOLR2, FRAS1, FREM2, FRMD3, FRMD5, FSD1L, FUT3, GFRA1, GFRA3, GFRAL, GHR, GINM1, GLCCI1, GLIPR1, GLT8D1, GP1BA, GP1BB, GP2, GP5, GP6, GP9, GPA33, GPATCH2L, GPC1, GPC3, GPC4, GPIHBP1, GPNMB, GPSM2, GRAMD1B, GRAMD1C, GRAMD2B, GREB1, GULP1, GYPA, GYPB, GYPC, GYPE, HACL2, HAPLN3, HAVCR1, HAVCR2, HBEGF, HBS1L, HCST, HEG1, HEPACAM, HEPHL1, HERPUD2, HFE, HHLA2, HILPDA, HJV, HLA-A, HLA-B, HLA-C, HLA-DMA, HLA-DMB, HLA-DOA, HLA-DOB, HLA-DPA1, HLA-DPB1, HLA-DQA1, HLA-DQB1, HLA-DQB2, HLA-DRA, HLA-DRB5, HLA-E, HLA-G, HPS3, HRK, HTATIP2, ICA1, ICAM1, ICAM2, ICAM3, ICAM5, ICOS, ICOSLG, IER3, IFI6, IFNAR1, IFNGR1, IFNLR1, IFRD1, IFRD2, IGDCC3, IGDCC4, IGF1R, IGF2, IGF2R, IGFALS, IGFLR1, IGSF11, IGSF23, IGSF3, IGSF5, IGSF8, IGSF9, IGSF9B, IL10RB, IL11RA, IL12A, IL12RB1, IL12RB2, IL13RA1, IL13RA2, IL15RA, IL17RA, IL17RB, IL17RC, IL17RD, IL18R1, IL18RAP, IL19, IL1R1, IL1R2, IL1RAP, IL1RAPL2, IL20RA, IL20RB, IL21R, IL22RA1, IL27RA, IL2RB, IL2RG, IL31RA, IL33R, IL36R, IL3RA, IL4R, IL5RA, IL6R, IL6ST, ILDR2, IMPG2, INSR, INSRR, INTS2, INTS5, IQCF1, IQCF3, IQCF5, IRAG1, IRAG2, ISLR2, ITFG1, ITGA1, ITGA10, ITGA11, ITGA2, ITGA2B, ITGA3, ITGA4, ITGA5, ITGA6, ITGA7, ITGA8, ITGA9, ITGAD, ITGAE, ITGAL, ITGAM, ITGAV, ITGAX, ITGB1, ITGB2, ITGB3, ITGB4, ITGB5, ITGB7, ITGB8, ITM2A, ITM2B, ITM2C, ITPRIP, ITSN1, IZUMO1, IZUMO2, JAG1, JAG2, JAM2, JAM3, JPH1, JPH2, JPH3, JPH4, JTB, KANSL1L, KASH5, KDR, KHDC1, KIAA1549L, KIAA2013, KIR2DL3, KIR3DL1, KIR3DL2, KIR3DL3, KIRREL1, KIRREL2, KIT, KITLG, KL, KLRC1, KLRC2, KLRC3, KLRD1, KLRF2, KLRG1, KLRG2, KREMEN1, KREMEN2, KTN1, L1CAM, LAG3, LAIR1, LAT, LAX1, LAYN, LCTL, LDLRAD1, LDLRAD3, LDLRAD4, LEMD1, LENG8, LIFR, LILRA1, LILRA2, LILRA4, LILRA5, LILRA6, LILRB2, LILRB3, LILRB4, LINGO1, LINGO2, LINGO3, LINGO4, LITAF, LMAN1, LMAN1L, LMAN2, LMO7, LMTK1, LMTK2, LMTK3, LRBA, LRCH1, LRCH3, LRCH4, LRFN1, LRFN2, LRFN4, LRFN5, LRIG1, LRIG2, LRIT1, LRIT2, LRP1, LRP10, LRP11, LRP12, LRP1B, LRP3, LRP4, LRP6, LRP8, LRRC15, LRRC24, LRRC25, LRRC26, LRRC3, LRRC32, LRRC37A2, LRRC37A3, LRRC38, LRRC3B, LRRC3C, LRRC4, LRRC4B, LRRC4C, LRRC52, LRRC53, LRRC66, LRRC70, LRRN2, LRRN3, LRRN4, LRRN4CL, LRRTM1, LRRTM3, LRRTM4, LRTM1, LRTM2, LRTM3, LSAMP, LSMEM1, LST1, LTBR, LTK, LY6D, LY6E, LY6G5C, LY6G6C, LY6G6D, LY6G6F, LY6K, LYNX1, LYPD3, LYPD5, LYVE1, M6PR, MADCAM1, MAGEA4, MAGED4, MAGED4B, MAGEH1, MAMDC4, MANSC1, MANSC4, MARCO, MCAM, MDFIC, MED23, MEGF10, MEGF11, MEGF8, MEGF9, MERTK, MET, MFAP3, MFAP3L, MFRP, MIA2, MICA, MICB, MIMS1, MINAR1, MINAR2, MKKS, MLANA, MLEC, MLLT10, MOSPD2, MPEG1, MPHOSPH10, MPL, MPZ, MPZL2, MPZL3, MR1, MRAP, MRAP2, MRC2, MSLN, MSR1, MST1R, MTCL3, MTDH, MUC1, MUC12, MUC13, MUC21, MUC22, MUC3A, MUC4, MUCL3, MXRA8, MYEOV, MYOF, MYORG, MYRFL, NAV3, NBAS, NBEA, NCEH1, NCLN, NCMAP, NCR1, NCR2, NCR3, NDN, NDRG2, NDUFC2-KCTD14, NECTIN1, NECTIN2, NECTIN4, NEGR1, NELL2, NEO1, NETO1, NETO2, NFAM1, NFASC, NGFR, NLGN2, NLGN3, NLGN4X, NLGN4Y, NOL6, NOMO1, NOMO2, NOMO3, NOTCH1, NOTCH2, NOTCH4, NPDC1, NPHS1, NPHS2, NPR2, NPR3, NPTN, NRCAM, NRG1, NRG2, NRN1, NRP1, NRROS, NRXN1, NRXN2, NRXN3, NSG1, NTM, NTRK1, NTRK2, NTRK3, NUAK2, NXPE1, OC90, OGFOD3, OLR1, OPALIN, OSBPL5, OSBPL8, OSCAR, OSMR, OSTM1, OTOF, PACRG, PALD1, PARM1, PARVA, PBXIP1, PCDH1, PCDH10, PCDH11X, PCDH12, PCDH17, PCDH18, PCDH19, PCDH7, PCDH8, PCDHA1, PCDHA12, PCDHA13, PCDHA2, PCDHA3, PCDHA4, PCDHA5, PCDHA6, PCDHA7, PCDHAC2, PCDHB1, PCDHB10, PCDHB11, PCDHB12, PCDHB13, PCDHB14, PCDHB15, PCDHB2, PCDHB3, PCDHB4, PCDHB5, PCDHB6, PCDHB7, PCDHB9, PCDHGA1, PCDHGA11, PCDHGA12, PCDHGA3, PCDHGA5, PCDHGA7, PCDHGB1, PCDHGB2, PCDHGB3, PCDHGB4, PCDHGB5, PCDHGB6, PCDHGC4, PCDHGC5, PDCD1, PDCD1LG2, PDGFRA, PDGFRB, PDLIM5, PEAR1, PECAM1, PFDN1, PFN2, PGRMC1, PGRMC2, PI16, PIANP, PIGR, PIK3IP1, PILRA, PILRB, PKHD1, PKHD1L1, PLAAT1, PLAAT2, PLAAT4, PLAUR, PLIN1, PLIN5, PLSCR4, PLSCR5, PLVAP, PLXDC1, PLXNA1, PLXNA2, PLXNA3, PLXNA4, PLXNB1, PLXNB2, PLXNB3, PLXND1, PMEL, PMEPA1, PNLDC1, PODXL, PODXL2, POLR2J3, PPFIA1, PPP1R3A, PRAP1, PRIMA1, PRND, PRNP, PROCR, PROS1, PRRG1, PRRG2, PRRG3, PRRG4, PRUNE2, PSCA, PTGFRN, PTPRA, PTPRB, PTPRD, PTPRE, PTPRF, PTPRG, PTPRH, PTPRJ, PTPRK, PTPRM, PTPRN2, PTPRQ, PTPRR, PTPRS, PTPRT, PTPRU, PTPRZ1, PTTG1IP, PVR, PVRIG, RAET1E, RAET1G, RAET1L, RAMP1, RAMP2, RAMP3, RCAN2, RDH16, RECK, RELCH, RELL1, RELL2, RELT, RET, RGMB, RGS9BP, RGSL1, RMDN2, RNF112, RNF122, RNF13, RNF144A, RNF144B, RNF148, RNF149, RNF152, RNF167, RNF180, RNF183, RNF222, RNF24, RNF43, ROBO1, ROBO2, ROBO4, ROR1, ROR2, RPGR, RPRM, RPRML, RTBDN, RTL1, RTN4R, RTP1, RTP2, RTP3, RTP4, RYK, S100A10, SAA2-SAA4, SAMD5, SAYSD1, SCARA3, SCARA5, SCARB2, SCARF2, SCIMP, SDK1, SDK2, SECTM1, SEL1L, SEL1L2, SELE, SELENOK, SELL, SELP, SELPLG, SEMA4A, SEMA4B, SEMA4C, SEMA4D, SEMA4F, SEMA4G, SEMA5A, SEMA5B, SEMA6A, SEMA6B, SEMA6C, SEMA6D, SEMA7A, SERTM1, SEZ6L, SEZ6L2, SGCA, SGCB, SGCG, SGCZ, SH3TC1, SHISAL1, SHISAL2A, SHISAL2B, SHLD2, SIGIRR, SIGLEC1, SIGLEC10, SIGLEC11, SIGLEC12, SIGLEC14, SIGLEC15, SIGLEC5, SIGLEC6, SIGLEC7, SIGLEC8, SIGLEC9, SIGLECL1, SIGMAR1, SIRPA, SIRPB1, SIRPB2, SIRPG, SIT1, SLAMF1, SLAMF6, SLAMF8, SLAMF9, SLFN12L, SLIT2, SLITRK1, SLITRK2, SLITRK3, SLITRK4, SLITRK5, SLITRK6, SLMAP, SMAGP, SMCO3, SMCO4, SMG8, SMG9, SMIM1, SMIM10, SMIM12, SMIM14, SMIM17, SMIM19, SMIM2, SMIM20, SMIM22, SMIM3, SMIM5, SMIM8, SMIM9, SMLR1, SMOC2, SMYD4, SNPH, SORCS1, SORCS2, SORCS3, SORL1, SPACA1, SPATA3, SPATA31D1, SPATA31E1, SPATA31F1, SPATA9, SPEM1, SPINT1, SPINT2, SPRED1, SPRED2, SPRY1, SPRY2, SPRY3, SPRY4, SSBP2, SSMEM1, ST14, STAB1, STAB2, STX10, STX12, STX16, STX18, STX1B, STX2, STX3, STX5, STX6, STX7, STX8, SUSD1, SUSD2, SUSD3, SUSD4, SUSD6, SYBU, SYT14, SYT15, SYT2, SYT3, SYT5, SYT6, SYT7, SYT8, SYT9, TACSTD2, TAPBPL, TARM1, TAX1BP1, TBC1D23, TBC1D3, TBC1D30, TBC1D7, TCTA, TCTN2, TCTN3, TECTA, TENM1, TENM3, TENM4, TEX101, TEX264, TEX29, TEX38, TFRC, TGFA, TGFBR1, TGFBR3L, THAP4, THBD, THSD1, THSD4, THSD7A, THSD7B, THY1, TIE1, TIMD4, TLR1, TLR10, TLR2, TLR3, TLR4, TLR5, TLR7, TLR8, TMCO2, TMCO5A, TMED1, TMED10, TMED2, TMED3, TMED4, TMED5, TMED7, TMED9, TMEFF1, TMEM106A, TMEM106B, TMEM108, TMEM11, TMEM123, TMEM130, TMEM131L, TMEM132A, TMEM132B, TMEM132D, TMEM132E, TMEM139, TMEM154, TMEM158, TMEM167A, TMEM183A, TMEM191B, TMEM210, TMEM213, TMEM231, TMEM240, TMEM25, TMEM51, TMEM52, TMEM53, TMEM59, TMEM59L, TMEM89, TMEM9, TMEM92, TMEM95, TMEM98, TMEM9B, TMIGD1, TMIGD2, TMX1, TMX4, TNFRSF10B, TNFRSF10C, TNFRSF11A, TNFRSF12A, TNFRSF13B, TNFRSF13C, TNFRSF14, TNFRSF17, TNFRSF18, TNFRSF19, TNFRSF1A, TNFRSF1B, TNFRSF25, TNFRSF4, TNFRSF8, TNFRSF9, TNFSF10, TNFSF13B, TNFSF14, TNFSF8, TNMD, TP53I13, TPBG, TPBGL, TRAF3IP3, TRAT1, TRDN, TREM1, TREM2, TREML1, TREML2, TREML4, TRIL, TRIM13, TRIM55, TRIQK, TSC2, TTC14, TTI2, TXNDC11, TXNDC15, TXNDC16, TYRO3, TYROBP, TYRP1, ULBP1, ULBP2, UMODL1, UNC5A, UNC5B, UNC5D, UNC79, UPK2, UPK3A, UPK3B, UPK3BL1, UQCC5, VASN, VCAM1, VLDLR, VOPP1, VSIG1, VSIG10, VSIG10L, VSIG2, VSIG4, VSIG8, VSTM1, VSTM4, VSTM5, WDFY4, WDR11, WDR33, WHRN, WNT10A, XG, ZAN, ZNRF3, ZNRF4, ZP1, ZP2, ZP3, ZP4, ZPLD1

Column: elife-81398-fig2-data4.xlsx-S0066-A1-Symbol
Genes (1427): A3GALT2, AADACL4, ABHD13, ABHD14A, ABHD2, ACP3, ACVR1, ACVR1B, ACVR1C, ACVR2A, ACVRL1, ADCK2, ADCK5, ADIG, AGER, ALCAM, ALK, AMIGO1, AMIGO2, AMIGO3, AMN, ANTKMT, ANTXR1, ANTXR2, AP5S1, APCDD1, APCDD1L, APLP1, APLP2, APMAP, APOL4, APP, AREG, AREL1, ARHGAP42, ARL10, ARMC10, ARMCX2, ARMCX3, ARMCX6, ARSD, ASGR2, ATPSCKMT, AVL9, AXL, BAMBI, BCAM, BDNF, BET1, BET1L, BLTP1, BMPR1A, BMPR1B, BOC, BRICD5, BST2, BTC, BTLA, BTN3A1, BTN3A2, BTN3A3, BTNL2, BTNL3, BTNL8, BTNL9, C2CD2L, CABP7, CACHD1, CADM1, CADM2, CADM3, CADM4, CALN1, CALY, CANX, CCDC107, CCDC136, CCDC141, CCDC144A, CCDC167, CCDC47, CCL5, CCL7, CD101, CD109, CD163L1, CD164, CD164L2, CD180, CD1A, CD1B, CD1D, CD1E, CD2, CD200R1, CD207, CD209, CD22, CD226, CD244, CD247, CD248, CD27, CD274, CD276, CD28, CD300A, CD300C, CD300E, CD300LB, CD300LD, CD300LF, CD300LG, CD302, CD320, CD33, CD3D, CD3E, CD3G, CD4, CD40, CD44, CD46, CD48, CD5, CD52, CD55, CD58, CD59, CD6, CD68, CD69, CD7, CD70, CD72, CD74, CD79A, CD79B, CD80, CD83, CD84, CD86, CD8A, CD8B, CD93, CD96, CD99, CD99L2, CDCP1, CDH1, CDH10, CDH12, CDH15, CDH16, CDH17, CDH18, CDH19, CDH2, CDH20, CDH22, CDH23, CDH24, CDH26, CDH3, CDH4, CDH6, CDH7, CDH8, CDH9, CDHR1, CDHR2, CDHR3, CDHR4, CDHR5, CDON, CDRT15L2, CEACAM1, CEACAM20, CEACAM21, CEACAM3, CEACAM4, CEACAM6, CEACAM7, CEMIP2, CEND1, CFAP57, CHIC1, CHIC2, CHL1, CHODL, CHST9, CIP2A, CISD2, CKAP4, CLEC10A, CLEC12A, CLEC12B, CLEC14A, CLEC17A, CLEC1A, CLEC1B, CLEC2A, CLEC2L, CLEC4A, CLEC4C, CLEC4E, CLEC4F, CLEC4G, CLEC4M, CLEC5A, CLEC9A, CLGN, CLMN, CLMP, CLSTN1, CLSTN2, CLSTN3, CLTRN, CNMD, CNPPD1, CNST, CNTFR, CNTN6, CNTNAP1, CNTNAP2, CNTNAP3, CNTNAP3B, CNTNAP4, CNTNAP5, COL13A1, COL17A1, COL25A1, COLEC12, CR1, CR2, CRB2, CRB3, CRELD1, CRLF2, CRTAM, CRYAB, CSF1, CSF1R, CSF2RA, CSF2RB, CSF3R, CSMD1, CSMD2, CSMD3, CSPG4, CSPG5, CTLA4, CTXN1, CTXN2, CTXN3, CUZD1, CX3CL1, CXADR, CXCL16, CYYR1, DAG1, DCAF17, DCAKD, DCBLD1, DCBLD2, DCC, DCHS1, DCHS2, DCP1B, DDR2, DENND1A, DENND3, DEUP1, DEXI, DGCR2, DLK1, DLK2, DLL1, DLL3, DLL4, DMRT2, DMXL2, DNAAF10, DNAJB12, DNAJB14, DNAJC1, DNAJC10, DNAJC11, DNAJC15, DNAJC16, DNAJC18, DNAJC30, DNAJC4, DNAJC5, DNAJC5B, DNAJC5G, DNER, DOK7, DONSON, DOP1A, DPH7, DSC1, DSC2, DSC3, DSCAM, DSCAML1, DSG1, DSG2, DSG3, DSG4, DYRK2, DZIP3, ECSCR, EDA, EDA2R, EDAR, EEF1E1, EFNA3, EFNA4, EFNA5, EFNB1, EFNB2, EFNB3, EGF, EGFR, EIF3L, ELAPOR1, ELAPOR2, ELFN1, ELFN2, ELMOD1, ELP6, EMB, EMCN, EMD, ENG, ENTREP1, EPB41L3, EPCAM, EPGN, EPHA10, EPHA2, EPHA7, EPHB1, EPHB3, EPHB4, EPOR, EQTN, EREG, ERLN, ERMAP, ERVMER34-1, ERVV-1, ESAM, ESYT2, ESYT3, EVA1A, EVA1C, EVC, EVC2, EVI2A, EXD2, F11R, F3, FAM162A, FAM162B, FAM163A, FAM163B, FAM171A1, FAM171A2, FAM171B, FAM174B, FAM187A, FAM187B, FAM209A, FAM234A, FAM3A, FAM3B, FAM3D, FASLG, FAT1, FAT2, FAT3, FAT4, FCAMR, FCAR, FCER1G, FCER2, FCGR1A, FCGR2A, FCGR3B, FCGRT, FCMR, FCN1, FCRL1, FCRL3, FCRL4, FCRL5, FCRL6, FCRLA, FER1L6, FGFR1, FGFR2, FGFR3, FGFR4, FGFRL1, FIG4, FLRT1, FLRT2, FLRT3, FLT1, FLT3, FLT3LG, FLT4, FNDC3A, FNDC3B, FNDC4, FNDC5, FNDC9, FOCAD, FOLR1, FOLR2, FRAS1, FREM2, FRMD3, FRMD5, FSD1L, FUT3, GFRA1, GFRA3, GFRAL, GHR, GINM1, GLCCI1, GLIPR1, GLIPR1L2, GLT8D1, GP1BA, GP1BB, GP2, GP5, GP6, GP9, GPA33, GPATCH2L, GPC1, GPC3, GPC4, GPIHBP1, GPNMB, GPSM2, GRAMD1A, GRAMD1B, GRAMD1C, GRAMD2B, GREB1, GULP1, GYPA, GYPB, GYPC, GYPE, HACL2, HAPLN3, HAVCR1, HAVCR2, HBEGF, HBS1L, HCST, HEG1, HEPACAM, HEPHL1, HERPUD2, HFE, HHIP, HHLA2, HILPDA, HJV, HLA-A, HLA-B, HLA-C, HLA-DMA, HLA-DMB, HLA-DOA, HLA-DOB, HLA-DPA1, HLA-DPB1, HLA-DQA1, HLA-DQB1, HLA-DQB2, HLA-DRA, HLA-DRB5, HLA-E, HLA-G, HPS3, HRK, HTATIP2, ICA1, ICAM1, ICAM2, ICAM3, ICAM5, ICOS, ICOSLG, IER3, IFI6, IFNAR1, IFNGR1, IFNGR2, IFNLR1, IFRD1, IFRD2, IGDCC3, IGDCC4, IGF1R, IGF2, IGF2R, IGFALS, IGFLR1, IGSF11, IGSF23, IGSF3, IGSF5, IGSF8, IGSF9, IGSF9B, IL10RB, IL11RA, IL12A, IL12RB1, IL12RB2, IL13RA1, IL13RA2, IL15RA, IL17RA, IL17RB, IL17RC, IL17RD, IL17RE, IL18R1, IL18RAP, IL19, IL1R1, IL1R2, IL1RAP, IL1RAPL1, IL1RAPL2, IL20RA, IL20RB, IL21R, IL22RA1, IL27RA, IL2RA, IL2RB, IL2RG, IL31RA, IL33R, IL36R, IL3RA, IL4R, IL5RA, IL6R, IL6ST, IL7R, ILDR2, IMPG2, INSR, INSRR, INTS2, INTS5, IQCF1, IQCF3, IQCF5, IRAG1, IRAG2, ISLR2, ITFG1, ITGA1, ITGA10, ITGA11, ITGA2, ITGA2B, ITGA3, ITGA4, ITGA5, ITGA6, ITGA7, ITGA8, ITGA9, ITGAD, ITGAE, ITGAL, ITGAM, ITGAV, ITGAX, ITGB1, ITGB2, ITGB3, ITGB4, ITGB5, ITGB7, ITGB8, ITM2A, ITM2B, ITM2C, ITPRIP, ITPRIPL2, ITSN1, IZUMO1, IZUMO2, JAG1, JAG2, JAM2, JAM3, JPH1, JPH2, JPH3, JPH4, JTB, KANSL1L, KASH5, KDR, KHDC1, KIAA0319, KIAA1549L, KIAA2013, KIR2DL3, KIR3DL1, KIR3DL2, KIR3DL3, KIRREL1, KIRREL2, KIRREL3, KIT, KITLG, KL, KLRC1, KLRC2, KLRC3, KLRD1, KLRF2, KLRG1, KLRG2, KLRK1, KREMEN1, KREMEN2, KTN1, L1CAM, LAG3, LAIR1, LAT, LAX1, LAYN, LCTL, LDLRAD1, LDLRAD3, LDLRAD4, LEMD1, LENG8, LIFR, LILRA1, LILRA2, LILRA4, LILRA5, LILRA6, LILRB2, LILRB3, LILRB4, LILRB5, LINGO1, LINGO2, LINGO3, LINGO4, LITAF, LMAN1, LMAN1L, LMAN2, LMAN2L, LMO7, LMTK1, LMTK2, LMTK3, LRBA, LRCH1, LRCH3, LRCH4, LRFN1, LRFN2, LRFN3, LRFN4, LRFN5, LRIG1, LRIG2, LRIG3, LRIT1, LRIT2, LRIT3, LRP1, LRP10, LRP11, LRP12, LRP1B, LRP2, LRP3, LRP4, LRP5, LRP6, LRP8, LRRC15, LRRC24, LRRC25, LRRC26, LRRC3, LRRC32, LRRC37A2, LRRC37A3, LRRC38, LRRC3B, LRRC3C, LRRC4, LRRC4B, LRRC4C, LRRC52, LRRC53, LRRC66, LRRC70, LRRN1, LRRN2, LRRN3, LRRN4, LRRN4CL, LRRTM1, LRRTM3, LRRTM4, LRTM1, LRTM2, LRTM3, LSAMP, LSMEM2, LST1, LTBR, LTK, LY6D, LY6E, LY6G5C, LY6G6C, LY6G6D, LY6G6F, LY6K, LY9, LYNX1, LYPD3, LYPD5, LYVE1, M6PR, MADCAM1, MAGEA4, MAGED4, MAGED4B, MAGEH1, MAMDC4, MANSC1, MANSC4, MARCO, MCAM, MDFIC, MED23, MEGF10, MEGF11, MEGF8, MEGF9, MEMO1, MERTK, MET, MFAP3, MFAP3L, MFRP, MIA2, MICA, MICB, MILR1, MIMS1, MINAR1, MINAR2, MKKS, MLANA, MLEC, MLLT10, MOSPD2, MPEG1, MPHOSPH10, MPL, MPZ, MPZL2, MPZL3, MR1, MRAP, MRAP2, MRC1, MRC2, MSANTD3-TMEFF1, MSLN, MSR1, MST1R, MTCL3, MTDH, MUC1, MUC12, MUC13, MUC17, MUC21, MUC22, MUC3A, MUC4, MUCL3, MXRA8, MYEOV, MYOF, MYORG, MYRFL, NBAS, NBEA, NCEH1, NCLN, NCMAP, NCR1, NCR2, NCR3, NCR3LG1, NCSTN, NDN, NDRG2, NDUFC2-KCTD14, NECTIN1, NECTIN2, NECTIN3, NECTIN4, NEGR1, NELL2, NEO1, NETO1, NETO2, NFAM1, NFASC, NGFR, NLGN1, NLGN2, NLGN3, NLGN4X, NLGN4Y, NNAT, NOMO1, NOMO2, NOMO3, NOTCH1, NOTCH2, NOTCH3, NOTCH4, NPDC1, NPHS1, NPHS2, NPR2, NPR3, NPTN, NRCAM, NRG1, NRG2, NRG4, NRN1, NRP1, NRROS, NRXN1, NRXN2, NRXN3, NSG1, NTM, NTRK1, NTRK2, NTRK3, NUAK2, NXPE1, OC90, OGFOD3, OLR1, OPALIN, OSBPL5, OSBPL8, OSCAR, OSMR, OSTM1, OTOF, PACRG, PALD1, PARM1, PARVA, PARVG, PBXIP1, PCDH1, PCDH10, PCDH11X, PCDH12, PCDH17, PCDH18, PCDH19, PCDH7, PCDH8, PCDH9, PCDHA1, PCDHA12, PCDHA13, PCDHA3, PCDHA4, PCDHA5, PCDHA6, PCDHA7, PCDHAC1, PCDHAC2, PCDHB1, PCDHB10, PCDHB11, PCDHB12, PCDHB13, PCDHB14, PCDHB15, PCDHB16, PCDHB2, PCDHB3, PCDHB4, PCDHB5, PCDHB6, PCDHB7, PCDHB9, PCDHGA1, PCDHGA10, PCDHGA11, PCDHGA12, PCDHGA2, PCDHGA3, PCDHGA4, PCDHGA5, PCDHGA6, PCDHGA7, PCDHGB1, PCDHGB2, PCDHGB3, PCDHGB4, PCDHGB5, PCDHGB6, PCDHGB7, PCDHGC4, PCDHGC5, PDCD1, PDCD1LG2, PDGFRA, PDGFRB, PDLIM5, PEAR1, PECAM1, PFDN1, PFN2, PGRMC1, PGRMC2, PI16, PIANP, PIGR, PIK3IP1, PILRA, PILRB, PKHD1, PKHD1L1, PLAAT1, PLAAT2, PLAAT4, PLAUR, PLIN1, PLIN5, PLSCR4, PLSCR5, PLVAP, PLXDC1, PLXDC2, PLXNA1, PLXNA2, PLXNA3, PLXNA4, PLXNB1, PLXNB2, PLXNB3, PLXNC1, PLXND1, PMEL, PMEPA1, PNLDC1, PODXL, PODXL2, POLR2J3, PPFIA1, PPP1R3A, PPP1R3F, PRAP1, PRIMA1, PRLR, PRND, PRNP, PROCR, PROS1, PRRG1, PRRG2, PRRG3, PRRG4, PRUNE2, PSCA, PTGFRN, PTPRA, PTPRB, PTPRC, PTPRD, PTPRE, PTPRF, PTPRG, PTPRH, PTPRJ, PTPRK, PTPRM, PTPRN2, PTPRQ, PTPRR, PTPRS, PTPRT, PTPRU, PTPRZ1, PTTG1IP, PVR, PVRIG, RAB18, RAET1E, RAET1G, RAET1L, RAMP1, RAMP2, RAMP3, RCAN2, RDH16, RECK, RELCH, RELL1, RELL2, RELT, RET, RGMB, RGS9BP, RGSL1, RMDN2, RNF112, RNF122, RNF128, RNF13, RNF133, RNF144A, RNF144B, RNF148, RNF149, RNF152, RNF167, RNF180, RNF183, RNF222, RNF223, RNF24, RNF43, ROBO1, ROBO2, ROBO3, ROBO4, ROR1, ROR2, RPGR, RPRM, RPRML, RTBDN, RTL1, RTN4R, RTP1, RTP2, RTP3, RTP4, RYK, S100A10, SAA2-SAA4, SAMD5, SAYSD1, SCARA3, SCARA5, SCARB1, SCARB2, SCARF2, SCIMP, SDK1, SDK2, SECTM1, SEL1L, SEL1L2, SELE, SELENOK, SELENOT, SELL, SELP, SELPLG, SEMA4A, SEMA4B, SEMA4C, SEMA4D, SEMA4F, SEMA4G, SEMA5A, SEMA5B, SEMA6A, SEMA6B, SEMA6C, SEMA6D, SEMA7A, SERTM1, SEZ6L, SEZ6L2, SGCA, SGCB, SGCG, SGCZ, SH3TC1, SHISAL1, SHISAL2A, SHISAL2B, SHLD2, SIGIRR, SIGLEC1, SIGLEC10, SIGLEC11, SIGLEC12, SIGLEC14, SIGLEC15, SIGLEC5, SIGLEC6, SIGLEC7, SIGLEC8, SIGLEC9, SIGLECL1, SIGMAR1, SIRPA, SIRPB1, SIRPB2, SIRPG, SIT1, SLAMF1, SLAMF6, SLAMF8, SLAMF9, SLFN12L, SLIT2, SLITRK1, SLITRK2, SLITRK3, SLITRK4, SLITRK5, SLITRK6, SLMAP, SMAGP, SMCO2, SMCO3, SMCO4, SMG8, SMG9, SMIM1, SMIM10, SMIM11, SMIM12, SMIM13, SMIM14, SMIM17, SMIM19, SMIM2, SMIM20, SMIM21, SMIM22, SMIM3, SMIM5, SMIM8, SMIM9, SMLR1, SMOC2, SMYD4, SNPH, SORCS1, SORCS2, SORCS3, SORL1, SPACA1, SPACA3, SPATA3, SPATA31D1, SPATA31E1, SPATA31F1, SPATA9, SPEM1, SPINT1, SPINT2, SPRED1, SPRED2, SPRED3, SPRY1, SPRY2, SPRY3, SPRY4, SSBP2, SSMEM1, ST14, STAB1, STAB2, STX10, STX12, STX16, STX18, STX1B, STX2, STX3, STX5, STX6, STX7, STX8, SUSD1, SUSD2, SUSD3, SUSD4, SUSD6, SYBU, SYT14, SYT15, SYT2, SYT3, SYT5, SYT6, SYT7, SYT8, SYT9, TACSTD2, TAPBPL, TAX1BP1, TBC1D23, TBC1D3, TBC1D30, TBC1D5, TBC1D7, TCTA, TCTN2, TCTN3, TECTA, TECTB, TEK, TENM1, TENM3, TENM4, TEX101, TEX264, TEX29, TEX38, TFRC, TGFA, TGFBR1, TGFBR2, THAP4, THBD, THSD1, THSD4, THSD7A, THSD7B, THY1, TIE1, TIMD4, TLR1, TLR10, TLR2, TLR3, TLR4, TLR5, TLR7, TLR8, TMCO2, TMCO5A, TMED1, TMED10, TMED2, TMED3, TMED4, TMED5, TMED7, TMED9, TMEFF1, TMEM106A, TMEM106B, TMEM108, TMEM11, TMEM123, TMEM130, TMEM131L, TMEM132A, TMEM132B, TMEM132C, TMEM132D, TMEM132E, TMEM154, TMEM158, TMEM167A, TMEM183A, TMEM190, TMEM191B, TMEM207, TMEM210, TMEM213, TMEM231, TMEM240, TMEM25, TMEM252, TMEM51, TMEM52, TMEM53, TMEM59, TMEM59L, TMEM61, TMEM89, TMEM9, TMEM92, TMEM95, TMEM98, TMEM9B, TMIGD1, TMIGD2, TMX1, TMX4, TNFRSF10B, TNFRSF10C, TNFRSF11A, TNFRSF12A, TNFRSF13B, TNFRSF13C, TNFRSF14, TNFRSF17, TNFRSF18, TNFRSF19, TNFRSF1A, TNFRSF1B, TNFRSF21, TNFRSF25, TNFRSF4, TNFRSF8, TNFSF10, TNFSF11, TNFSF13B, TNFSF14, TNFSF18, TNFSF8, TNMD, TP53I13, TPBG, TPBGL, TRAF3IP3, TRAT1, TRDN, TREM1, TREM2, TREML1, TREML2, TREML4, TRIL, TRIM13, TRIM55, TRIM59, TRIQK, TSC2, TSNARE1, TTC14, TTI2, TXNDC11, TXNDC15, TXNDC16, TYRO3, TYROBP, TYRP1, ULBP1, ULBP2, UMODL1, UNC5A, UNC5B, UNC5C, UNC5D, UNC79, UPK2, UPK3A, UPK3B, UPK3BL1, UQCC5, VASN, VCAM1, VLDLR, VOPP1, VSIG1, VSIG10, VSIG10L, VSIG2, VSIG4, VSIG8, VSTM1, VSTM4, VSTM5, WDFY4, WDR11, WDR33, WDR83OS, WHRN, WNT10A, WNT4, XG, ZAN, ZNRF3, ZNRF4, ZP1, ZP2, ZP3, ZP4, ZPLD1
